Paper: PMC10634938
Gene lists read by software from the paper's tables and supplementary files (Rummagene). Names were converted to human gene symbols, whatever the organism studied; row order is not kept.

Column: media-2.xlsx-Supplementary_Table_6-Unnamed_3
Caption: multi-trait burden, SKAT, ACAT-V and MultiSTAAR-O tests at α = 10−4, 10−5 and 10−6 (**Supplementary Table 1**)
Genes (54): ABCA1, APOA4, APOA5, APOC1, APOC2, APOC3, APOC4, APOE, BACE1, BCAM, BCL3, BUD13, CBLC, CEP164, CETP, CLPTM1, COL18A1, DOCK7, DSCAML1, DYM, GFOD2, HERPUD1, IGSF23, ILF3, KANK2, LCAT, LDLR, LIPC, LIPG, LPA, LPL, MARK4, MYO1F, MYO5B, NECTIN2, NFATC3, NLRC5, PAFAH1B2, PCSK7, PCSK9, PRMT7, QTRT1, RELB, RNF214, SIDT2, SIK3, SLC12A3, SMARCA4, SPC24, TMEM61, TMEM62, TOMM40, USP24, ZPR1
